Paper: PMC8891019
Gene lists read by software from the paper's tables and supplementary files (Rummagene). Names were converted to human gene symbols, whatever the organism studied; row order is not kept.

Column: 41586_2022_4424_MOESM5_ESM.xlsx-Sheet1-Genes
Caption: have a role in disease pathogenesis, we used a recently generated RNA sequencing (RNA-seq) dataset**1**  List of genes alternatively spliced in the absence of TDP-43 identified by both MAJIQ and LeafCutter
Genes (63): AKT3, ANK3, APLP2, ARHGEF11, ATP8A2, C2CD5, CACNA1E, CADPS, CAMK2B, CEP290, CNOT6, CYFIP2, CYP2C8, DLGAP4, EIF4G3, EPB41L1, ERC2, FAM193A, FKBP15, HP1BP3, ICA1, IMMT, IQCB1, KALRN, KCNQ2, KIF3A, KMT2C, MADD, MARK3, MNAT1, NCAM1, NFIX, NSD3, PACRGL, PDE2A, PLEKHA1, PLEKHA5, POLDIP3, PPP6R3, PRUNE2, PTPRD, PTPRT, RAP1GAP, RAPGEF4, RAPGEF6, RNASET2, SCN1A, SETD5, SH3KBP1, SHISA9, STMN2, STXBP1, STXBP5L, SYNE1, SYT7, TRAPPC12, TRRAP, UNC13A, UNC79, UQCRC2, VWA8, ZNF138, ZNF292
